Paper: PMC6438265
Source: Rummagene, which extracts columns of genes from supplementary tables. Genes are given as human symbols even where the study used another organism, and not in the table's order.

Column: CMAR-11-2379-189784.xlsx-TABLE_S2-Renormalized_values_of_all_DEGs
Genes (1467): AADAC, AADACL2, AASS, ABCA5, ABCA6, ABCA8, ABCB1, ABHD12, ABI3BP, ADAMTS3, ADCYAP1, ADCYAP1R1, ADGRD1, ADGRG2, ADH1B, ADH1C, ADIPOQ, ADISSP, ADPRS, ADRA2C, AGPAT1, AGTR1, AHCY, AIF1L, AK7, AKAP19, AKT3, ALDH1A1, ALDH1A3, ALDH3B2, ALKAL2, ALPL, AMDHD1, AMIGO2, ANG, ANGPTL1, ANKHD1, ANKRD29, ANKRD36B, ANKRD65, ANO5, ANOS1, ANTXR2, ANXA3, AOX1, APOA1, APPL1, AQP9, ARFIP1, ARHGAP11A, ARHGAP18, ARHGAP23, ARHGAP44, ARHGAP6, ARHGEF10, ARHGEF12, ARHGEF15, ARHGEF19, ARHGEF6, ARL4C, ARMC3, ARMCX1, ARRDC4, ARX, ASAP2, ASB13, ASL, ASRGL1, ASS1, ASTN1, ATF4, ATG101, ATG9A, ATL1, ATP10D, ATP4A, ATP5F1E, ATP5MC1, ATP5ME, ATP5MK, ATP6V0B, ATP6V0E2, ATP6V1B1, AURKA, AXL, B3GALT2, B3GALT6, B4GALT5, BACE2, BAMBI, BBLN, BBOX1, BBS12, BCAP31, BCAR3, BCHE, BCL2L1, BCL9L, BCO1, BCO2, BDKRB1, BEND3, BEST1, BEX1, BEX5, BHLHE41, BICC1, BICDL1, BLACAT1, BMERB1, BMP2, BMP4, BMS1, BNC1, BNC2, BRIP1, BST1, BTG3, BUB1B, BUD23, BYSL, BZW2, C12orf56, C16orf54, C1S, C1orf116, C20orf204, C3, C5AR1, C5orf24, C5orf34, C6, C7, C7orf57, C8orf76, C8orf82, C8orf88, C9orf85, CA11, CACNA2D1, CADPS2, CALB2, CAPG, CAPS, CAPSL, CARNS1, CAV1, CAV2, CAVIN1, CAVIN2, CBLN1, CBS, CBY3, CCDC146, CCDC177, CCDC60, CCDC68, CCDC69, CCDC80, CCDC88C, CCL20, CCNA1, CCNA2, CCNB1, CCNB2, CCND1, CCND2, CCNE1, CCNE2, CCNQ, CCT8L2, CD14, CD163, CD180, CD24, CD28, CD47, CD82, CDC20, CDC20B, CDC25A, CDC45, CDC7, CDCA5, CDCA7, CDH11, CDH12, CDH6, CDK1, CDK2AP1, CDKN3, CDON, CEBPG, CELF2, CELSR2, CENPE, CENPF, CENPK, CENPM, CENPU, CEP170B, CEP55, CFAP126, CFAP184, CFAP206, CFAP20DC, CFAP263, CFAP45, CFD, CFH, CFHR2, CFI, CGAS, CHCHD10, CHD7, CHGB, CHI3L1, CHMP4C, CHRAC1, CHRDL1, CHRNB3, CHST14, CHSY1, CHTOP, CIB1, CIMAP1C, CKB, CKS1B, CKS2, CLDN10, CLDN11, CLDN15, CLDN3, CLDN4, CLDN7, CLEC4M, CLGN, CLIC2, CLIP4, CLK2, CLMP, CLPB, CLU, CLUH, CMTM6, CMTM7, CMTM8, CNDP2, CNKSR2, CNN1, CNOT11, CNPY1, CNRIP1, CNTN1, CNTN4, COA4, COASY, COL11A1, COL21A1, COL4A1, COL6A6, COL8A1, COL9A1, COMMD7, COMP, CORO2A, CORO2B, COX5A, COX5B, COX6B1, COX7B, COXFA4L3, CP, CPA1, CPB1, CPE, CPED1, CPSF3, CPXM1, CRABP2, CRACR2B, CRADD, CRAMP1, CRIM1, CRYGA, CSF2RB, CSGALNACT1, CSPP1, CSRNP1, CSTA, CTBP2, CTHRC1, CTPS1, CUBN, CWC22, CX3CL1, CXCL17, CXCL6, CXCL8, CXCR2, CXCR4, CXXC5, CYBRD1, CYC1, CYP1B1, CYS1, CYYR1, DACH1, DAG1, DCAF12L1, DCAF13, DCDC2, DCN, DDR2, DDX20, DDX21, DDX39A, DDX49, DEFB1, DEPDC1B, DEPTOR, DGAT1, DHRS13, DHRS7, DIRAS2, DIRAS3, DISP1, DLGAP2, DLGAP5, DMAC2, DMD, DNA2, DNAH9, DNAJB13, DNAL4, DNMT3B, DNTTIP2, DOCK11, DOCK5, DPH5, DPM3, DPP10, DPP3, DPY19L2, DPY30, DPYD, DRC10, DSC3, DSCAML1, DSE, DSG4, DTL, DTX4, DUS1L, DUSP23, DYNC2I2, DYNLT2B, DYRK2, E2F8, ECI1, ECM2, ECRG4, ECT2, EFEMP1, EFNA1, EFNA5, EFNB2, EHF, EHHADH, EIF4G1, EIF6, ELAVL2, ELF3, ELL3, ELOVL4, ELOVL6, EMC6, EMP3, ENDOG, ENHO, ENOX1, EOGT, EPB42, EPCAM, EPCIP, EPHX4, EPS8, EPYC, ERN1, ESCO2, ESM1, ESRP1, ETNPPL, ETV4, ETV6, EYA2, EZH2, EZR, F13A1, FAAH2, FABP4, FABP6, FAIM, FAM107A, FAM117B, FAM13C, FAM171A1, FAM174B, FAM181A, FAM221A, FAM81B, FASTK, FBLIM1, FBN1, FBXL7, FBXO6, FCAMR, FCGR2B, FCGR3B, FCN1, FDPS, FEN1, FER, FGF1, FGF13, FGF18, FGF9, FGFBP1, FGL2, FGR, FILIP1, FITM1, FJX1, FKBP4, FLNC, FLRT3, FOLR1, FOXA2, FOXF2, FOXJ1, FOXL2, FOXM1, FOXQ1, FRAS1, FRMD6, FRMPD3, FRY, FTSJ3, FUT8, FXYD3, FYB2, FZD10, FZD7, G0S2, G6PC1, GABRG1, GADL1, GAL3ST2, GALNT3, GALNT6, GAS1, GASK1B, GATA5, GATA6, GATM, GC, GEN1, GFPT2, GFUS, GGCT, GGTA1, GHR, GIMAP2, GIMAP7, GINS1, GIPC1, GIPC2, GJA1, GJB1, GLDC, GLP1R, GMNC, GMPR, GNAI1, GNAQ, GNG11, GNL2, GNPNAT1, GOLGA1, GOLGA6L2, GOLGA7B, GOT2, GPD1, GPD2, GPI, GPM6A, GPR137B, GPR160, GPR27, GPR34, GPR39, GPRASP1, GPRC5B, GPRC5C, GPSM2, GPX1, GRAMD2A, GREM1, GRHL1, GRHL2, GRPR, GSDMD, GSDME, GSTZ1, GTF2IRD1, GTPBP3, GTPBP4, GUCY1B1, GYPC, H1-0, H1-2, H2AC14, H2AC16, H2AC25, H2AC6, H2AC8, H2BC12, H2BC21, H2BC5, H3-3A, H4C8, HAS1, HBB, HBD, HBM, HCN3, HDX, HEG1, HES6, HEY2, HHIP, HIF3A, HK1, HK2, HLF, HMCN1, HMGA1, HMGB3, HMMR, HNMT, HNRNPAB, HOMER2, HOXB3, HOXB6, HOXC6, HOXD10, HP, HPDL, HPRT1, HPSE, HS6ST1, HS6ST2, HSD17B11, HSD17B2, HSD17B6, HSPA2, HSPB1, HSPBP1, HSPD1, HSPE1, HTR2B, HYAL3, ID3, IDH2, IDNK, IDO1, IER5L, IFI27, IGF2BP3, IGFBP4, IGFBP5, IGFBP6, IKBKE, IL11RA, IL18, IL18R1, IL26, IL4I1, ILDR2, IMP4, IMPDH1, INAVA, INHBA, INHBB, INMT, INTS5, INTS6L, INTU, IRAK1, IRAK2, IRF6, ISG15, ISOC1, ITGA1, ITGA6, ITGAM, ITGB8, ITLN1, IZUMO2, JADE3, JAG2, JCHAIN, JPT1, JUN, JUNB, JUP, KBTBD11, KCNG2, KCNH2, KCNJ2, KCNJ8, KCNN4, KCNT2, KCTD1, KDR, KIF11, KIF14, KIF15, KIF18A, KIF18B, KIF20A, KIF2C, KIF4A, KIF9, KISS1R, KIT, KITLG, KLF2, KLF4, KLF5, KLHDC1, KLHDC9, KLHL14, KLK11, KLK5, KLK6, KLK7, KLK8, KNG1, KPNA2, KRT14, KRT222, KRT23, KRT6A, KRT7, KRTCAP2, KRTCAP3, L3HYPDH, L3MBTL3, LACTB2, LAMA2, LAMA4, LAMB1, LAMTOR2, LAPTM4B, LCN12, LCN2, LEMD1, LGALS2, LGR4, LGR6, LGSN, LHFPL6, LHX2, LHX9, LIMA1, LIMK2, LIN28B, LIPA, LIPG, LMNB1, LMO3, LOC728392, LONRF2, LPAR3, LPCAT1, LRCH2, LRG1, LRIG1, LRP1B, LRP2, LRP8, LRRC18, LRRC2, LRRC71, LRRN4, LRRN4CL, LRRTM1, LSAMP, LSM4, LTBP1, LXN, LY6K, LY96, LYPD1, LYPD3, LYPD6B, LYVE1, LZTS2, LZTS3, MAD2L1, MAF, MAFF, MAGEA11, MAGEA12, MAGEA4, MAGEF1, MAL, MAL2, MALL, MAMDC2, MAN1A1, MAOA, MAOB, MAP2, MAP3K12, MAP3K8, MARCO, MARK3, MARVELD2, MAS1, MAT1A, MCC, MCM10, MCM2, MCOLN2, MCOLN3, MCRIP2, MCTP2, MCUR1, MDFIC, MDH2, MDK, ME1, MECOM, MEDAG, MEIS1, MEIS2, MELK, MEOX1, MEOX2, METRNL, METTL1, METTL25, MGARP, MGAT4C, MGLL, MGME1, MGP, MGST2, MICU3, MIDEAS, MIP, MITF, MIX23, MKS1, MLF2, MMP11, MMP21, MMP7, MN1, MND1, MNDA, MNS1, MOAP1, MOGS, MOSPD2, MPEG1, MPLKIP, MPZL2, MRC1, MREG, MRGPRF, MROH1, MRPL15, MRPL3, MRPL34, MRPL36, MRPL42, MRPS16, MRPS17, MRPS26, MRPS27, MRPS35, MRPS6, MS4A8, MST1, MTFR2, MTHFD2, MTLN, MTTP, MTUS1, MTX1, MTX2, MUC1, MUC16, MUC20, MUL1, MX2, MXD3, MXRA7, MYB, MYG1, MYO10, MYO1F, MYO6, MYRF, MYZAP, NAA10, NAA38, NALF1, NAP1L2, NAP1L3, NAPRT, NAXE, NBEA, NCAPD2, NCAPG, NCAPH, NCBP2AS2, NDC1, NDC80, NDN, NDNF, NDUFA13, NDUFAB1, NDUFB11, NDUFB7, NDUFB9, NDUFS3, NDUFS6, NDUFV1, NEFH, NEK2, NEK4, NELL2, NES, NET1, NEURL4, NHP2, NID2, NIF3L1, NKAIN2, NLGN1, NLRP7, NOD2, NOG, NOP58, NOSTRIN, NOTCH1, NOX4, NPFF, NPHP3, NPL, NPNT, NPTX2, NPY1R, NR0B1, NR2F1, NR2F6, NR3C2, NRK, NRTN, NRXN3, NT5E, NTHL1, NTS, NUB1, NUDT12, NUDT15, NUF2, NUMB, NUSAP1, NXN, NXT1, OAS3, OGFRL1, OGN, OIP5, OLFM2, OLFML1, OLR1, OMD, OR51B2, OR6B1, OSR1, OSR2, OTUD1, OVOL2, OXLD1, OXTR, P2RX5, P2RX7, PABPC5, PAFAH1B3, PAICS, PAK1IP1, PAK3, PAK4, PALM3, PANK1, PAPSS2, PARM1, PARPBP, PAX8, PBK, PBX3, PCCB, PCDH17, PCDH19, PCDH7, PCDH9, PCDHB16, PCDHB2, PCLAF, PCOLCE2, PCSK5, PDCD4, PDCL2, PDE3A, PDE6A, PDE8B, PDGFD, PDGFRA, PDIA4, PDK4, PDP1, PDPN, PDZRN3, PDZRN4, PEA15, PEG3, PEX5L, PFDN2, PFDN4, PFKP, PGGHG, PGGT1B, PGM5, PGP, PGR, PHLDA2, PHLDB2, PI3, PID1, PIGW, PIK3R3, PIMREG, PIP5K1B, PIPOX, PITPNM1, PJA2, PKD2, PKHD1L1, PKP3, PLA2G2A, PLA2G2E, PLA2G4A, PLAG1, PLAGL1, PLCE1, PLCL1, PLEKHG4B, PLEKHH2, PLEKHS1, PLIN2, PLPP1, PLPP2, PLS1, PLS3, PLSCR4, PLXNA4, PMP22, PNP, PNPLA3, PNPT1, POGLUT2, POLD1, POLD2, POLI, POLR2H, POP7, POR, POU2F3, PPIF, PPM1K, PPP1R12B, PPP1R14A, PPP1R14B, PPP1R14C, PPP1R16A, PRAME, PRC1, PREX2, PRG4, PRICKLE2, PRIMA1, PRKACB, PRKAR2B, PRKCD, PRKCI, PRKX, PROCR, PROM1, PROM2, PROS1, PRPF6, PRR29, PRR32, PRR9, PRSS2, PRSS21, PRSS35, PRSS8, PSAT1, PSD3, PSENEN, PSMB5, PSME4, PSMG3, PSRC1, PTGDR, PTGER3, PTGIS, PTH2R, PTHLH, PTPN13, PTPRZ1, PTX3, PUF60, PUS1, PUS7, PWWP3B, PXDN, PYCR1, PYCR3, QPRT, RAB11FIP3, RAB17, RAB20, RAB25, RAB27B, RAB33A, RAB38, RAB39B, RACGAP1, RAD51AP1, RAD54B, RADX, RALY, RALYL, RANBP1, RAPGEF4, RAPH1, RARRES1, RARRES2, RASAL1, RASIP1, RASSF10, RASSF3, RBBP8, RBCK1, RBL1, RBM10, RBM4, RBM6, RBM8A, RBMS3, RCAN2, RCAN3, RCC2, RCN1, RCN2, REEP1, RETREG1, RETSAT, RFC4, RFTN2, RFXANK, RGCC, RGS1, RGS2, RGS4, RHOBTB1, RHOBTB3, RHOF, RIPK4, RIPOR3, RIPPLY3, RNASE2, RNASE4, RNASEH2A, RNASEL, RNF112, RNF128, RNF144A, RNF187, RNF2, RNF43, RNF44, ROMO1, RPL36A, RPL39L, RPL8, RPP25L, RPP40, RPS6KB2, RRAGD, RRM2, RSPO1, RTBDN, RTKN, RTN1, RTP3, RUNDC3B, RUNX1T1, RUNX3, RUVBL1, RUVBL2, RYR2, S100A1, S100A11, S100A13, S100A14, S100A2, S100A8, SACK1D, SACK1H, SAPCD2, SASS6, SBK1, SBSPON, SCARA3, SCG5, SCGB1D1, SCGB1D2, SCGB2A1, SCGB2B2, SCN10A, SCN1B, SCN7A, SCNN1A, SCRIB, SDC1, SDR16C5, SEL1L2, SELENOI, SEMA3C, SEMA5A, SEMA6D, SERPINB9, SERTM1, SETD5, SF3B6, SFMBT1, SFN, SFRP1, SFRP2, SFRP4, SGCG, SH3BP5L, SH3GL2, SH3YL1, SHBG, SHCBP1, SHISA2, SHISA3, SHMT2, SIGLEC11, SIGLEC16, SINHCAF, SIRPA, SIX4, SKA3, SKAP1, SLC12A7, SLC13A5, SLC16A1, SLC16A4, SLC17A5, SLC17A8, SLC1A3, SLC25A10, SLC25A21, SLC25A27, SLC25A33, SLC26A2, SLC26A4, SLC26A7, SLC2A1, SLC30A4, SLC31A2, SLC34A2, SLC35G3, SLC39A1, SLC39A4, SLC39A8, SLC41A2, SLC4A11, SLC4A2, SLC4A4, SLC52A2, SLC5A1, SLC5A3, SLC6A12, SLC7A1, SLC7A11, SLC7A5, SLIT2, SLITRK5, SMAD9, SMAP1, SMARCA2, SMARCD2, SMC4, SMDT1, SMIM22, SMOC2, SMPD3, SMPDL3A, SNAI2, SNCA, SNCAIP, SNRPF, SOCS2, SOD3, SORBS2, SORD, SORL1, SORT1, SOX17, SOX9, SPAG1, SPAG17, SPARCL1, SPATA17, SPATC1L, SPC25, SPIN4, SPINK1, SPINK6, SPINT2, SPOCK1, SPOCK2, SPOCK3, SPON1, SPP1, SPRR3, SPRR4, SPSB2, SRD5A1, SRD5A3, SSB, SST, ST14, ST3GAL5, ST6GALNAC1, ST6GALNAC2, ST6GALNAC5, ST8SIA1, STAMBPL1, STAR, STC2, STIL, STK26, STK31, STK32B, STON2, SULF1, SULT1C2, SUSD2, SUSD4, SYNE4, SYNPO2, SYT1, SYT4, TACC1, TACC3, TACSTD2, TAF1L, TAFA4, TAGAP, TAGLN2, TATDN1, TBC1D2, TBC1D2B, TBX20, TCEAL2, TCEAL3, TCEAL7, TCF21, TCF7, TCIM, TDO2, TDRD6, TEDC2, TES, TFAP2A, TFAP2C, TFPI, TFPI2, TGFBR2, TIGD1, TIMD4, TIMELESS, TK1, TLCD1, TLE4, TLR1, TLR4, TMC4, TMEM109, TMEM125, TMEM139, TMEM147, TMEM150C, TMEM168, TMEM176A, TMEM200A, TMEM212, TMEM214, TMEM255A, TMEM45B, TMEM52B, TMEM98, TMOD2, TMPRSS3, TMPRSS4, TMT1A, TMTC1, TNFAIP2, TNFAIP8, TNFRSF8, TNFSF13B, TNNT1, TNNT3, TOMM40, TOP2A, TPBG, TPD52, TPH2, TPI1, TPM4, TPPP3, TPRKB, TRAF5, TRAP1, TRIB1, TRIM24, TRIM47, TRIM6, TRIM71, TRIP13, TRO, TRPC1, TRPT1, TSC22D1, TSFM, TSHZ3, TSLP, TSPAN17, TSPAN5, TSPAN8, TTC32, TTK, TTLL12, TTYH1, TUBA4A, TUBA4B, TUBB3, TUBB4B, TUFM, TVP23A, TWIST1, TWIST2, TXN, TYK2, TYMS, TYW2, U2AF1L4, UBA1, UBAP1L, UBE2C, UBE2D1, UBE2NL, UBQLN4, UCP2, UFSP2, UGT2B17, UGT2B28, UHRF1, UMAD1, UNC5A, UNC5D, UNG, UPK3B, UQCC3, USP18, VANGL2, VCAM1, VGLL3, VIM, VNN2, VPS37D, VPS52, VRK1, VSIG4, VSIR, VTCN1, VWA3A, VWC2, WASF3, WBP2NL, WDR17, WDR43, WDR72, WFDC2, WNT2B, WNT5A, WNT7A, XAGE3, XK, XKR4, XPR1, YARS2, YDJC, YEATS2, ZBBX, ZBED2, ZBTB42, ZBTB8B, ZC3H3, ZCCHC24, ZEB2, ZFPM2, ZHX2, ZIC2, ZKSCAN2, ZMYND19, ZNF165, ZNF367, ZNF474, ZNF492, ZNF503, ZNF521, ZNF546, ZNF563, ZNF577, ZNF611, ZNF628, ZNF738, ZNF750, ZNF80, ZNF830, ZNF99, ZSCAN23, ZWINT

Column: CMAR-11-2379-189784.xlsx-TABLE_S3-All_the_DEGs
Genes (1468): AADAC, AADACL2, AASS, ABCA5, ABCA6, ABCA8, ABCB1, ABHD12, ABI3BP, ADAMTS3, ADCYAP1, ADCYAP1R1, ADGRD1, ADGRG2, ADH1B, ADH1C, ADIPOQ, ADISSP, ADPRS, ADRA2C, AGPAT1, AGTR1, AHCY, AIF1L, AK7, AKAP19, AKT3, ALDH1A1, ALDH1A3, ALDH3B2, ALKAL2, ALPL, AMDHD1, AMIGO2, ANG, ANGPTL1, ANKHD1, ANKRD29, ANKRD36B, ANKRD65, ANO5, ANOS1, ANTXR2, ANXA3, AOX1, APOA1, APPL1, AQP9, ARFIP1, ARHGAP11A, ARHGAP18, ARHGAP23, ARHGAP44, ARHGAP6, ARHGEF10, ARHGEF12, ARHGEF15, ARHGEF19, ARHGEF6, ARL4C, ARMC3, ARMCX1, ARRDC4, ARX, ASAP2, ASB13, ASL, ASRGL1, ASS1, ASTN1, ATF4, ATG101, ATG9A, ATL1, ATP10D, ATP4A, ATP5F1E, ATP5MC1, ATP5ME, ATP5MK, ATP6V0B, ATP6V0E2, ATP6V1B1, AURKA, AXL, B3GALT2, B3GALT6, B4GALT5, BACE2, BAMBI, BBLN, BBOX1, BBS12, BCAP31, BCAR3, BCHE, BCL2L1, BCL9L, BCO1, BCO2, BDKRB1, BEND3, BEST1, BEX1, BEX5, BHLHE41, BICC1, BICDL1, BLACAT1, BMERB1, BMP2, BMP4, BMS1, BNC1, BNC2, BRIP1, BST1, BTG3, BUB1B, BUD23, BYSL, BZW2, C12orf56, C16orf54, C1S, C1orf116, C20orf204, C3, C5AR1, C5orf24, C5orf34, C6, C7, C7orf57, C8orf76, C8orf82, C8orf88, C9orf85, CA11, CACNA2D1, CADPS2, CALB2, CAPG, CAPS, CAPSL, CARNS1, CAV1, CAV2, CAVIN1, CAVIN2, CBLN1, CBS, CBY3, CCDC146, CCDC177, CCDC60, CCDC68, CCDC69, CCDC80, CCDC88C, CCL20, CCNA1, CCNA2, CCNB1, CCNB2, CCND1, CCND2, CCNE1, CCNE2, CCNQ, CCT8L2, CD14, CD163, CD180, CD24, CD28, CD47, CD82, CDC20, CDC20B, CDC25A, CDC45, CDC7, CDCA5, CDCA7, CDH11, CDH12, CDH6, CDK1, CDK2AP1, CDKN3, CDON, CEBPG, CELF2, CELSR2, CENPE, CENPF, CENPK, CENPM, CENPU, CEP170B, CEP55, CFAP126, CFAP184, CFAP206, CFAP20DC, CFAP263, CFAP45, CFD, CFH, CFHR2, CFI, CGAS, CHCHD10, CHD7, CHGB, CHI3L1, CHMP4C, CHRAC1, CHRDL1, CHRNB3, CHST14, CHSY1, CHTOP, CIB1, CIMAP1C, CKB, CKS1B, CKS2, CLDN10, CLDN11, CLDN15, CLDN3, CLDN4, CLDN7, CLEC4M, CLGN, CLIC2, CLIP4, CLK2, CLMP, CLPB, CLU, CLUH, CMTM6, CMTM7, CMTM8, CNDP2, CNKSR2, CNN1, CNOT11, CNPY1, CNRIP1, CNTN1, CNTN4, COA4, COASY, COL11A1, COL21A1, COL4A1, COL6A6, COL8A1, COL9A1, COMMD7, COMP, CORO2A, CORO2B, COX5A, COX5B, COX6B1, COX7B, COXFA4L3, CP, CPA1, CPB1, CPE, CPED1, CPSF3, CPXM1, CRABP2, CRACR2B, CRADD, CRAMP1, CRIM1, CRYGA, CSF2RB, CSGALNACT1, CSPP1, CSRNP1, CSTA, CTBP2, CTHRC1, CTPS1, CUBN, CWC22, CX3CL1, CXCL17, CXCL6, CXCL8, CXCR2, CXCR4, CXXC5, CYBRD1, CYC1, CYP1B1, CYS1, CYYR1, DACH1, DAG1, DCAF12L1, DCAF13, DCDC2, DCN, DDR2, DDX20, DDX21, DDX39A, DDX49, DEFB1, DEPDC1B, DEPTOR, DGAT1, DHRS13, DHRS7, DIRAS2, DIRAS3, DISP1, DLGAP2, DLGAP5, DMAC2, DMD, DNA2, DNAH9, DNAJB13, DNAL4, DNMT3B, DNTTIP2, DOCK11, DOCK5, DPH5, DPM3, DPP10, DPP3, DPY19L2, DPY30, DPYD, DRC10, DSC3, DSCAML1, DSE, DSG4, DTL, DTX4, DUS1L, DUSP23, DYNC2I2, DYNLT2B, DYRK2, E2F8, ECI1, ECM2, ECRG4, ECT2, EFEMP1, EFNA1, EFNA5, EFNB2, EHF, EHHADH, EIF4G1, EIF6, ELAVL2, ELF3, ELL3, ELOVL4, ELOVL6, EMC6, EMP3, ENDOG, ENHO, ENOX1, EOGT, EPB42, EPCAM, EPCIP, EPHX4, EPS8, EPYC, ERN1, ESCO2, ESM1, ESRP1, ETNPPL, ETV4, ETV6, EYA2, EZH2, EZR, F13A1, FAAH2, FABP4, FABP6, FAIM, FAM107A, FAM117B, FAM13C, FAM171A1, FAM174B, FAM181A, FAM221A, FAM81B, FASTK, FBLIM1, FBN1, FBXL7, FBXO6, FCAMR, FCGR2B, FCGR3B, FCN1, FDPS, FEN1, FER, FGF1, FGF13, FGF18, FGF9, FGFBP1, FGL2, FGR, FILIP1, FITM1, FJX1, FKBP4, FLNC, FLRT3, FOLR1, FOXA2, FOXF2, FOXJ1, FOXL2, FOXM1, FOXQ1, FRAS1, FRMD6, FRMPD3, FRY, FTSJ3, FUT8, FXYD3, FYB2, FZD10, FZD7, G0S2, G6PC1, GABRG1, GADL1, GAL3ST2, GALNT3, GALNT6, GAS1, GASK1B, GATA5, GATA6, GATM, GC, GEN1, GFPT2, GFUS, GGCT, GGTA1, GHR, GIMAP2, GIMAP7, GINS1, GIPC1, GIPC2, GJA1, GJB1, GLDC, GLP1R, GMNC, GMPR, GNAI1, GNAQ, GNG11, GNL2, GNPNAT1, GOLGA1, GOLGA6L2, GOLGA7B, GOT2, GPD1, GPD2, GPI, GPM6A, GPR137B, GPR160, GPR27, GPR34, GPR39, GPRASP1, GPRC5B, GPRC5C, GPSM2, GPX1, GRAMD2A, GREM1, GRHL1, GRHL2, GRPR, GSDMD, GSDME, GSTZ1, GTF2IRD1, GTPBP3, GTPBP4, GUCY1B1, GYPC, H1-0, H1-2, H2AC14, H2AC16, H2AC25, H2AC6, H2AC8, H2BC12, H2BC21, H2BC5, H3-3A, H4C8, HAS1, HBB, HBD, HBM, HCN3, HDX, HEG1, HES6, HEY2, HHIP, HIF3A, HK1, HK2, HLF, HMCN1, HMGA1, HMGB3, HMMR, HNMT, HNRNPAB, HOMER2, HOXB3, HOXB6, HOXC6, HOXD10, HP, HPDL, HPRT1, HPSE, HS6ST1, HS6ST2, HSD17B11, HSD17B2, HSD17B6, HSPA2, HSPB1, HSPBP1, HSPD1, HSPE1, HTR2B, HYAL3, ID1, ID3, IDH2, IDNK, IDO1, IER5L, IFI27, IGF2BP3, IGFBP4, IGFBP5, IGFBP6, IKBKE, IL11RA, IL18, IL18R1, IL26, IL4I1, ILDR2, IMP4, IMPDH1, INAVA, INHBA, INHBB, INMT, INTS5, INTS6L, INTU, IRAK1, IRAK2, IRF6, ISG15, ISOC1, ITGA1, ITGA6, ITGAM, ITGB8, ITLN1, IZUMO2, JADE3, JAG2, JCHAIN, JPT1, JUN, JUNB, JUP, KBTBD11, KCNG2, KCNH2, KCNJ2, KCNJ8, KCNN4, KCNT2, KCTD1, KDR, KIF11, KIF14, KIF15, KIF18A, KIF18B, KIF20A, KIF2C, KIF4A, KIF9, KISS1R, KIT, KITLG, KLF2, KLF4, KLF5, KLHDC1, KLHDC9, KLHL14, KLK11, KLK5, KLK6, KLK7, KLK8, KNG1, KPNA2, KRT14, KRT222, KRT23, KRT6A, KRT7, KRTCAP2, KRTCAP3, L3HYPDH, L3MBTL3, LACTB2, LAMA2, LAMA4, LAMB1, LAMTOR2, LAPTM4B, LCN12, LCN2, LEMD1, LGALS2, LGR4, LGR6, LGSN, LHFPL6, LHX2, LHX9, LIMA1, LIMK2, LIN28B, LIPA, LIPG, LMNB1, LMO3, LOC728392, LONRF2, LPAR3, LPCAT1, LRCH2, LRG1, LRIG1, LRP1B, LRP2, LRP8, LRRC18, LRRC2, LRRC71, LRRN4, LRRN4CL, LRRTM1, LSAMP, LSM4, LTBP1, LXN, LY6K, LY96, LYPD1, LYPD3, LYPD6B, LYVE1, LZTS2, LZTS3, MAD2L1, MAF, MAFF, MAGEA11, MAGEA12, MAGEA4, MAGEF1, MAL, MAL2, MALL, MAMDC2, MAN1A1, MAOA, MAOB, MAP2, MAP3K12, MAP3K8, MARCO, MARK3, MARVELD2, MAS1, MAT1A, MCC, MCM10, MCM2, MCOLN2, MCOLN3, MCRIP2, MCTP2, MCUR1, MDFIC, MDH2, MDK, ME1, MECOM, MEDAG, MEIS1, MEIS2, MELK, MEOX1, MEOX2, METRNL, METTL1, METTL25, MGARP, MGAT4C, MGLL, MGME1, MGP, MGST2, MICU3, MIDEAS, MIP, MITF, MIX23, MKS1, MLF2, MMP11, MMP21, MMP7, MN1, MND1, MNDA, MNS1, MOAP1, MOGS, MOSPD2, MPEG1, MPLKIP, MPZL2, MRC1, MREG, MRGPRF, MROH1, MRPL15, MRPL3, MRPL34, MRPL36, MRPL42, MRPS16, MRPS17, MRPS26, MRPS27, MRPS35, MRPS6, MS4A8, MST1, MTFR2, MTHFD2, MTLN, MTTP, MTUS1, MTX1, MTX2, MUC1, MUC16, MUC20, MUL1, MX2, MXD3, MXRA7, MYB, MYG1, MYO10, MYO1F, MYO6, MYRF, MYZAP, NAA10, NAA38, NALF1, NAP1L2, NAP1L3, NAPRT, NAXE, NBEA, NCAPD2, NCAPG, NCAPH, NCBP2AS2, NDC1, NDC80, NDN, NDNF, NDUFA13, NDUFAB1, NDUFB11, NDUFB7, NDUFB9, NDUFS3, NDUFS6, NDUFV1, NEFH, NEK2, NEK4, NELL2, NES, NET1, NEURL4, NHP2, NID2, NIF3L1, NKAIN2, NLGN1, NLRP7, NOD2, NOG, NOP58, NOSTRIN, NOTCH1, NOX4, NPFF, NPHP3, NPL, NPNT, NPTX2, NPY1R, NR0B1, NR2F1, NR2F6, NR3C2, NRK, NRTN, NRXN3, NT5E, NTHL1, NTS, NUB1, NUDT12, NUDT15, NUF2, NUMB, NUSAP1, NXN, NXT1, OAS3, OGFRL1, OGN, OIP5, OLFM2, OLFML1, OLR1, OMD, OR51B2, OR6B1, OSR1, OSR2, OTUD1, OVOL2, OXLD1, OXTR, P2RX5, P2RX7, PABPC5, PAFAH1B3, PAICS, PAK1IP1, PAK3, PAK4, PALM3, PANK1, PAPSS2, PARM1, PARPBP, PAX8, PBK, PBX3, PCCB, PCDH17, PCDH19, PCDH7, PCDH9, PCDHB16, PCDHB2, PCLAF, PCOLCE2, PCSK5, PDCD4, PDCL2, PDE3A, PDE6A, PDE8B, PDGFD, PDGFRA, PDIA4, PDK4, PDP1, PDPN, PDZRN3, PDZRN4, PEA15, PEG3, PEX5L, PFDN2, PFDN4, PFKP, PGGHG, PGGT1B, PGM5, PGP, PGR, PHLDA2, PHLDB2, PI3, PID1, PIGW, PIK3R3, PIMREG, PIP5K1B, PIPOX, PITPNM1, PJA2, PKD2, PKHD1L1, PKP3, PLA2G2A, PLA2G2E, PLA2G4A, PLAG1, PLAGL1, PLCE1, PLCL1, PLEKHG4B, PLEKHH2, PLEKHS1, PLIN2, PLPP1, PLPP2, PLS1, PLS3, PLSCR4, PLXNA4, PMP22, PNP, PNPLA3, PNPT1, POGLUT2, POLD1, POLD2, POLI, POLR2H, POP7, POR, POU2F3, PPIF, PPM1K, PPP1R12B, PPP1R14A, PPP1R14B, PPP1R14C, PPP1R16A, PRAME, PRC1, PREX2, PRG4, PRICKLE2, PRIMA1, PRKACB, PRKAR2B, PRKCD, PRKCI, PRKX, PROCR, PROM1, PROM2, PROS1, PRPF6, PRR29, PRR32, PRR9, PRSS2, PRSS21, PRSS35, PRSS8, PSAT1, PSD3, PSENEN, PSMB5, PSME4, PSMG3, PSRC1, PTGDR, PTGER3, PTGIS, PTH2R, PTHLH, PTPN13, PTPRZ1, PTX3, PUF60, PUS1, PUS7, PWWP3B, PXDN, PYCR1, PYCR3, QPRT, RAB11FIP3, RAB17, RAB20, RAB25, RAB27B, RAB33A, RAB38, RAB39B, RACGAP1, RAD51AP1, RAD54B, RADX, RALY, RALYL, RANBP1, RAPGEF4, RAPH1, RARRES1, RARRES2, RASAL1, RASIP1, RASSF10, RASSF3, RBBP8, RBCK1, RBL1, RBM10, RBM4, RBM6, RBM8A, RBMS3, RCAN2, RCAN3, RCC2, RCN1, RCN2, REEP1, RETREG1, RETSAT, RFC4, RFTN2, RFXANK, RGCC, RGS1, RGS2, RGS4, RHOBTB1, RHOBTB3, RHOF, RIPK4, RIPOR3, RIPPLY3, RNASE2, RNASE4, RNASEH2A, RNASEL, RNF112, RNF128, RNF144A, RNF187, RNF2, RNF43, RNF44, ROMO1, RPL36A, RPL39L, RPL8, RPP25L, RPP40, RPS6KB2, RRAGD, RRM2, RSPO1, RTBDN, RTKN, RTN1, RTP3, RUNDC3B, RUNX1T1, RUNX3, RUVBL1, RUVBL2, RYR2, S100A1, S100A11, S100A13, S100A14, S100A2, S100A8, SACK1D, SACK1H, SAPCD2, SASS6, SBK1, SBSPON, SCARA3, SCG5, SCGB1D1, SCGB1D2, SCGB2A1, SCGB2B2, SCN10A, SCN1B, SCN7A, SCNN1A, SCRIB, SDC1, SDR16C5, SEL1L2, SELENOI, SEMA3C, SEMA5A, SEMA6D, SERPINB9, SERTM1, SETD5, SF3B6, SFMBT1, SFN, SFRP1, SFRP2, SFRP4, SGCG, SH3BP5L, SH3GL2, SH3YL1, SHBG, SHCBP1, SHISA2, SHISA3, SHMT2, SIGLEC11, SIGLEC16, SINHCAF, SIRPA, SIX4, SKA3, SKAP1, SLC12A7, SLC13A5, SLC16A1, SLC16A4, SLC17A5, SLC17A8, SLC1A3, SLC25A10, SLC25A21, SLC25A27, SLC25A33, SLC26A2, SLC26A4, SLC26A7, SLC2A1, SLC30A4, SLC31A2, SLC34A2, SLC35G3, SLC39A1, SLC39A4, SLC39A8, SLC41A2, SLC4A11, SLC4A2, SLC4A4, SLC52A2, SLC5A1, SLC5A3, SLC6A12, SLC7A1, SLC7A11, SLC7A5, SLIT2, SLITRK5, SMAD9, SMAP1, SMARCA2, SMARCD2, SMC4, SMDT1, SMIM22, SMOC2, SMPD3, SMPDL3A, SNAI2, SNCA, SNCAIP, SNRPF, SOCS2, SOD3, SORBS2, SORD, SORL1, SORT1, SOX17, SOX9, SPAG1, SPAG17, SPARCL1, SPATA17, SPATC1L, SPC25, SPIN4, SPINK1, SPINK6, SPINT2, SPOCK1, SPOCK2, SPOCK3, SPON1, SPP1, SPRR3, SPRR4, SPSB2, SRD5A1, SRD5A3, SSB, SST, ST14, ST3GAL5, ST6GALNAC1, ST6GALNAC2, ST6GALNAC5, ST8SIA1, STAMBPL1, STAR, STC2, STIL, STK26, STK31, STK32B, STON2, SULF1, SULT1C2, SUSD2, SUSD4, SYNE4, SYNPO2, SYT1, SYT4, TACC1, TACC3, TACSTD2, TAF1L, TAFA4, TAGAP, TAGLN2, TATDN1, TBC1D2, TBC1D2B, TBX20, TCEAL2, TCEAL3, TCEAL7, TCF21, TCF7, TCIM, TDO2, TDRD6, TEDC2, TES, TFAP2A, TFAP2C, TFPI, TFPI2, TGFBR2, TIGD1, TIMD4, TIMELESS, TK1, TLCD1, TLE4, TLR1, TLR4, TMC4, TMEM109, TMEM125, TMEM139, TMEM147, TMEM150C, TMEM168, TMEM176A, TMEM200A, TMEM212, TMEM214, TMEM255A, TMEM45B, TMEM52B, TMEM98, TMOD2, TMPRSS3, TMPRSS4, TMT1A, TMTC1, TNFAIP2, TNFAIP8, TNFRSF8, TNFSF13B, TNNT1, TNNT3, TOMM40, TOP2A, TPBG, TPD52, TPH2, TPI1, TPM4, TPPP3, TPRKB, TRAF5, TRAP1, TRIB1, TRIM24, TRIM47, TRIM6, TRIM71, TRIP13, TRO, TRPC1, TRPT1, TSC22D1, TSFM, TSHZ3, TSLP, TSPAN17, TSPAN5, TSPAN8, TTC32, TTK, TTLL12, TTYH1, TUBA4A, TUBA4B, TUBB3, TUBB4B, TUFM, TVP23A, TWIST1, TWIST2, TXN, TYK2, TYMS, TYW2, U2AF1L4, UBA1, UBAP1L, UBE2C, UBE2D1, UBE2NL, UBQLN4, UCP2, UFSP2, UGT2B17, UGT2B28, UHRF1, UMAD1, UNC5A, UNC5D, UNG, UPK3B, UQCC3, USP18, VANGL2, VCAM1, VGLL3, VIM, VNN2, VPS37D, VPS52, VRK1, VSIG4, VSIR, VTCN1, VWA3A, VWC2, WASF3, WBP2NL, WDR17, WDR43, WDR72, WFDC2, WNT2B, WNT5A, WNT7A, XAGE3, XK, XKR4, XPR1, YARS2, YDJC, YEATS2, ZBBX, ZBED2, ZBTB42, ZBTB8B, ZC3H3, ZCCHC24, ZEB2, ZFPM2, ZHX2, ZIC2, ZKSCAN2, ZMYND19, ZNF165, ZNF367, ZNF474, ZNF492, ZNF503, ZNF521, ZNF546, ZNF563, ZNF577, ZNF611, ZNF628, ZNF738, ZNF750, ZNF80, ZNF830, ZNF99, ZSCAN23, ZWINT

Column: CMAR-11-2379-189784.xlsx-TABLE_S6-40_hub_genes_survival_analysis
Genes (38): AADACL2, ABCA8, ADCYAP1, ADH1B, ADH1C, AOX1, B3GALT2, BCHE, BNC1, CALB2, CDON, CHGB, CPB1, DIRAS3, GADL1, HAS1, HBB, INMT, ITLN1, KDR, LHX9, MNDA, NPY1R, OGN, OLFML1, PAPSS2, PDE8B, PEX5L, PPM1K, PRG4, PROCR, PRSS35, SLC30A4, SMPD3, SNCA, TCEAL2, TCEAL7, TCF21
